Gene lists read by software from the paper's tables and supplementary files (Rummagene). Names were converted to human gene symbols, whatever the organism studied; row order is not kept.

Genes (6): ARG2, CHL1, ENTPD3, GAPDH, RASGRP1, SLC2A2
Column: fendo-16-1501159.nxml-Table_2-Name

Genes (457): A2M, AADAC, ABAT, ABCA8, ABCC8, ABHD10, ABI3BP, ACLY, ACSL5, ADAM28, ADAMTS1, ADAMTS9, ADCYAP1, AGR2, ALB, AMACR, AMOTL2, ANKMY2, ANXA1, ANXA10, ANXA3, APH1B, APOD, APOL1, ARAP2, AREG, ARG2, ARHGEF9, ARL14, ASB9, ATP2A3, ATP4A, ATP8A1, ATRNL1, AZGP1, B3GALT2, B3GNT3, BCHE, BDKRB1, BEX1, BEX4, BMP5, BMP6, BMPR1B, BMX, BTBD3, BTG2, C14orf132, C1R, C1S, C7, CA12, CACNA1D, CACNA2D2, CADPS, CASR, CCL21, CCL22, CCND1, CD200, CD74, CD86, CDC42EP3, CDH18, CEACAM5, CEACAM6, CEL, CELA2A, CELA3A, CELA3B, CEMIP, CFH, CH25H, CHGA, CHGB, CHL1, CHRDL1, CHST4, CLDN1, CLDN18, CLGN, CLPS, COL14A1, COL1A1, CPE, CRISP3, CRISPLD2, CRYAB, CSRNP3, CTNNA2, CTRB2, CTRC, CTRL, CTSE, CUZD1, CXCL12, CXCL5, CYP1A1, CYP3A5, CYP4F11, CYTIP, DACH1, DCK, DCN, DDIT4, DDX25, DEFB1, DEPTOR, DHRS2, DHRS9, DIO2, DKK1, DNAJC6, DOCK10, DOCK5, DOK5, DPEP1, DPP6, DPT, DPYSL2, DUSP5, DYNC1I1, DZIP3, EDN1, EDN3, EDNRB, EFEMP1, ELAVL4, ELK3, ELP4, ENO2, ENPEP, ENPP2, ENTPD3, EPHA2, EPHB2, EPHX2, EREG, EXPH5, F5, FADS2, FAM47E, FAP, FBLN1, FBXL2, FERMT1, FGF2, FGF7, FGF9, FGFBP1, FST, FSTL3, FUT2, G0S2, G6PC2, GABRA2, GABRG2, GABRP, GAD2, GBP1, GBP2, GFPT2, GGT5, GJA1, GLIPR1, GLP1R, GLRA1, GLT8D2, GNAO1, GP2, GPC3, GPD1, GPM6A, GPR183, GPRASP1, GPRC5A, GRHL2, GRIA2, GRIA4, HADH, HAS2, HBEGF, HGF, HLF, HSPB8, IAPP, IDO1, IFI27, IL11, IL13RA2, IL18, IL1R1, IL1R2, IL1RN, IL22RA1, IL24, IL33, IL33R, IL4R, IL6, IL7R, INA, INHBA, INPP5F, INS, ISL1, ITFG1, ITGA2, ITGA6, ITIH4, KAT2B, KCNJ16, KCNJ6, KCNMB2, KIF4A, KIF5C, KLF5, KLHL41, KLK1, KRT19, KRT7, KYNU, LAD1, LAMB3, LAMC2, LCN2, LCP1, LDOC1, LGALS4, LPAR3, LTBP1, MAFB, MAGED1, MALL, MAN1C1, MARK1, MCF2L2, MCOLN3, MEIS2, MET, METTL1, MFAP4, MGAT4A, MGLL, MGP, MIA2, MISP, MLLT11, MMP1, MMP10, MMP12, MMP3, MMP7, MMRN1, MPZL2, MSN, MST1R, MTUS2, MUC6, MYC, MYH10, MYOM1, NABP1, NAP1L2, NAP1L3, NBEA, NEBL, NEUROD1, NFKBIA, NKX2-2, NKX6-1, NMNAT2, NOL4, NPTX2, NR0B1, NRCAM, NSG1, NT5E, OGN, OSMR, PAM, PAQR5, PBLD, PCK1, PCLO, PCP4, PCSK1, PCSK2, PDE8B, PDGFRA, PDIA2, PDZD2, PDZK1, PEG10, PER3, PFKFB2, PFKFB3, PFN2, PGC, PGF, PHLDA1, PI15, PI3, PIGR, PLA1A, PLA2G1B, PLAT, PLAU, PLAUR, PLCB4, PLCE1, PLEK2, PLTP, PMEPA1, PNLIPRP1, PNMA2, PPARD, PPM1E, PPP1R1A, PRELP, PRUNE2, PTGDS, PTGES, PTGS2, PTPN3, PTPRC, PTPRN, PTPRN2, PTX3, PXDC1, QPCT, RAB29, RAP1GAP2, RARRES2, RASGRP1, RASGRP3, RBP4, RCAN2, RCBTB1, RCBTB2, RCC1, RELN, RGS9, RHCG, RIMBP2, RNASE1, ROBO1, RPH3AL, RRAGD, RRS1, RTN1, RUNDC3A, RXRG, S100A14, S100A6, SCD, SCG2, SCG3, SCGN, SEMA3A, SERPINB7, SERPINB8, SERPINB9, SERPINF1, SERPING1, SESN1, SFN, SFRP1, SFRP4, SH2D4A, SH3BGRL, SH3GL2, SHCBP1, SIDT1, SLC16A1, SLC16A4, SLC16A7, SLC17A6, SLC18A2, SLC1A1, SLC1A2, SLC22A3, SLC2A2, SLC34A2, SLC35F2, SLC38A4, SLC43A3, SLC4A10, SLC4A8, SLC6A14, SLC6A20, SLC7A8, SLIT2, SLPI, SMAD9, SMARCA1, SMOX, SNAP91, SNRPN, SORL1, SPAG6, SPARCL1, SPC25, SPON1, SPSB1, SRGN, SST, ST18, ST6GALNAC5, STC1, STEAP4, STXBP1, STXBP5L, SUSD4, SVEP1, SYP, SYT11, SYT13, TAC1, TACSTD2, TAGLN3, TCEAL2, TCN1, TFF1, TFF2, TFPI2, TGFA, TGFB2, TGFB3, TGFBR3, TGM2, THBS2, THBS4, TM4SF1, TM4SF20, TMC7, TMOD1, TMPRSS3, TMPRSS4, TNFRSF10B, TNFRSF10D, TNFRSF12A, TPD52, TRPC1, TRPM3, TSPAN7, TUBA1C, TUBB4B, TUSC3, UCHL1, UPK1B, VCAN, VLDLR, WSCD2, WWTR1, YBX3, ZNF91
Column: DataSheet1.csv--Unnamed_0

Genes (667): AACS, ABAT, ABCA3, ABCC5, ABCC9, ABCG1, ABHD10, ABHD14A, ABTB2, ACLY, ACOT9, ACSL1, ACTL6B, ADAMTS1, ADCY1, ADCYAP1, AHI1, AKAP11, AKT3, AKTIP, ALCAM, ALDOC, ALS2CL, AMOTL2, AMPH, ANGEL1, ANKRD34C, ANXA6, ANXA7, AP3B2, APBB1, APC, APH1B, APLP1, APOBEC2, AQP4, ARAP2, ARG2, ARHGEF9, ARL15, ARMCX1, ARNT2, ASB1, ASB4, ASB9, ATF3, ATP1A3, ATP2A3, ATP2B1, ATP4A, ATP6AP1, ATP6AP2, ATP6V0A1, ATP6V0E2, ATP6V1A, ATP6V1B2, ATP8A1, ATRNL1, ATXN2, B3GALT2, B4GALT6, BACE1, BAIAP3, BARX2, BBX, BCHE, BCKDHB, BCL10, BCL3, BEX1, BEX4, BMP2, BMP5, BTBD3, BZW2, C14orf132, CA8, CACNA1D, CACNA2D1, CACNA2D2, CACNB2, CADM1, CADPS, CALB1, CAMK2B, CAMK2N1, CAND2, CAPN2, CASP4, CASP7, CASR, CBLC, CCL7, CCND3, CD200, CDC42EP3, CDH10, CDH2, CDH22, CDK5R1, CDON, CDS2, CELF3, CEP41, CERK, CERS6, CHGA, CHGB, CHL1, CHM, CHML, CHN1, CHRNB2, CLCN4, CLEC2D, CLIP3, CLIP4, CLSTN3, CNGA3, CNIH3, CNNM1, CNNM2, CNTN1, CNTN5, CPD, CPE, CPEB1, CPEB3, CPLX2, CPNE3, CREB5, CREBL2, CRIP2, CRMP1, CRYBA2, CSRNP3, CTNNA2, CUTA, CXXC4, CYFIP2, CYP2U1, CYTH1, DACH1, DAZAP1, DCX, DDX24, DDX25, DEFB1, DENND2A, DHRS2, DIMT1, DIRAS2, DLG2, DLG4, DMTN, DNAJC6, DNMBP, DOCK10, DOCK3, DOT1L, DPP4, DPP6, DPYSL2, DUSP22, DUSP26, DUSP4, DYNC1I1, DZIP3, EDIL3, EDN3, EEF1A2, EFEMP1, EFNA1, EFNA5, EGFR, EHD3, EHD4, ELAVL4, ELMO1, ELMO2, ELOVL4, ELP4, EMP2, ENO2, ENPP2, ENTPD3, EPB41L3, EPHB2, EPHB6, EPHX2, EPM2AIP1, ETV1, ETV6, EZH2, F2RL1, FADS2, FAM117A, FAM120C, FAM13C, FBXL2, FFAR3, FGF12, FGF14, FGF9, FHL1, FNDC4, FOSL2, FOXRED2, FPGS, FRRS1L, FST, FTO, G0S2, G3BP2, G6PC2, GABRB3, GABRG2, GAD2, GALNT2, GC, GCH1, GCK, GCKR, GCNT1, GDAP1, GJD2, GLP1R, GLRA1, GLT8D1, GM2A, GNAI1, GNAO1, GNAS, GNAZ, GNG5, GNS, GPD1, GPM6A, GPN1, GPR19, GPR75, GPRASP1, GPX3, GRB7, GRIA2, GRIA3, GRIA4, GRIK2, GYPC, HADH, HCFC2, HDAC7, HDHD3, HERC5, HLTF, HMGN5, HOMER2, HPCAL1, HSD17B14, HSPA4L, HTR1F, IDS, IER2, IFNGR2, IGF2BP2, IL15RA, IL20RA, INA, ING2, INPP5F, INS, ISL1, ITPKC, JAKMIP2, JAM3, KAT2B, KCNA3, KCNA5, KCNB2, KCNH1, KCNH2, KCNH6, KCNJ3, KCNJ6, KCNMA1, KCNMB2, KCNQ3, KCTD12, KCTD13, KIAA0319, KIAA0408, KIF1A, KIF3A, KIF3C, KIF5C, KL, KLF12, KLF3, KLF6, KLHL41, LDHA, LDLRAP1, LDOC1, LIMCH1, LIMK2, LMBRD1, LMO4, LNPEP, LRRC49, LYN, MAFB, MAGED1, MAGEL2, MAGI2, MAN1A1, MAN1C1, MAP1A, MAP2K6, MAPK10, MAPK8IP1, MAPK8IP2, MAPRE2, MAPRE3, MARK1, MBOAT2, MCF2L2, MCOLN3, MEAF6, MEGF9, MEIS2, MGAT4A, MGAT4C, MIA2, MKNK1, MLLT11, MMRN1, MOB3B, MPHOSPH9, MPP1, MPP2, MTMR7, MTSS1, MTUS1, MTUS2, MYO1D, MYO3A, MYT1, MYT1L, NAP1L2, NAP1L3, NBEA, NCALD, NDFIP1, NDN, NEBL, NECAP1, NEK1, NEO1, NEURL1, NEUROD1, NFASC, NFE2L1, NFKBIA, NKX2-2, NKX6-1, NLGN1, NMNAT2, NOL4, NOVA1, NPAS3, NPTN, NPTX2, NR0B1, NRCAM, NRSN2, NRXN1, NSG1, NUCB2, NXPE3, OAT, OCRL, OGDHL, ONECUT1, ONECUT2, ORC3, OXCT1, P2RY1, PACRG, PAK3, PAM, PAPSS2, PARD3, PARM1, PAX6, PCDH17, PCDH7, PCLO, PCSK1, PCSK2, PDE1B, PDE3B, PDE4DIP, PDE8B, PDIA3, PDK3, PDZD2, PDZRN3, PEG10, PEG3, PEPD, PFKFB2, PFKM, PFN2, PGR, PGRMC2, PHTF2, PIAS1, PIGK, PIGP, PIK3R3, PIM1, PJA2, PLAC8, PLCB4, PLCL2, PLD3, PLXNC1, PNMA1, PNMA2, PODXL2, POLD4, POPDC3, PPARD, PPL, PPM1E, PPP1R13L, PPP1R14B, PPP1R1A, PPP3CB, PPT1, PRAF2, PRKACB, PRKAR1A, PRKCH, PRSS22, PRUNE2, PSD, PSEN2, PTPRJ, PTPRN, PTPRN2, PXDC1, QDPR, QPCT, RAB11FIP1, RAB3B, RAD17, RAF1, RALYL, RANBP17, RAP1GAP2, RASGRP1, RASGRP3, RBP4, RCAN1, RCAN2, RCAN3, RCC1, RCOR3, REC8, REEP2, RELB, REST, RGL1, RGS4, RGS7, RGS9, RHBDF1, RHOBTB3, RHOC, RIMBP2, RIMS2, RIN2, RIPK2, RND1, RNF122, RNF24, RNFT2, ROBO1, RORB, RPS19, RPS6KA6, RRAGB, RRAGD, RTN1, RUNDC3A, RUNX1T1, RXRG, RYBP, RYK, S100A13, SALL2, SAV1, SCAI, SCAMP1, SCAMP5, SCAPER, SCARB2, SCD, SCD5, SCG2, SCG3, SCG5, SCGN, SCRN1, SCRN3, SDC2, SEC24D, SEMA5A, SERINC1, SERPINI1, SEZ6L, SEZ6L2, SGCB, SGCE, SH2D3A, SH3BP4, SH3GL2, SHANK2, SHB, SIDT1, SIK2, SIM1, SLC17A5, SLC17A6, SLC22A17, SLC23A2, SLC25A12, SLC29A1, SLC2A2, SLC30A4, SLC38A4, SLC39A6, SLC4A10, SLC4A8, SLC6A4, SLC7A2, SLC7A8, SLC8A1, SLC8A2, SLC9A6, SLCO1A2, SLCO5A1, SLIT1, SMAD3, SMAD9, SMARCA1, SMARCA2, SMPD1, SMURF1, SNAP25, SNAP91, SNCA, SNRPN, SNTB1, SNTG1, SOBP, SORL1, SORT1, SOX5, SP100, SPSB1, SPTB, SRD5A1, SREBF1, SSBP2, SST, SSTR1, SSTR2, SSX2IP, ST18, ST3GAL5, ST6GALNAC5, ST8SIA3, STAT4, STEAP4, STK17A, STMN2, STX1A, STXBP1, STXBP5L, SUSD4, SV2A, SYBU, SYN1, SYP, SYT11, SYT13, SYT17, TACSTD2, TAGLN3, TBC1D4, TBCC, TBL1X, TCEAL2, TCTA, TENM3, TERF2IP, TGFBR3, TGIF1, TM9SF2, TMEM176A, TMEM176B, TMEM255A, TMEM59, TMOD1, TMOD2, TMX4, TNFAIP1, TNFAIP8, TNFRSF10B, TOX, TPBG, TPD52, TRAF4, TRIB2, TRIM2, TRIM23, TRIM37, TRIP10, TRPC1, TRPM3, TSPAN2, TSPAN7, TSPYL4, TSPYL5, TTC3, TTC9, TYRO3, UCHL1, UGCG, UNC13A, USP11, USP18, USP3, USP53, VASH1, VASP, VWA5A, WDR47, WDR7, WFS1, WNT4, WSCD2, WWTR1, YBX3, ZFP36L1, ZFYVE9, ZNF10, ZNF215, ZNF280B, ZNF331, ZNF365, ZNF385D, ZNF451, ZNF571, ZYX
Column: DataSheet4.csv--x

Genes (110): ABCC1, ABLIM3, ACSL4, ADAMTS9, AHNAK, AKAP13, AMACR, ANKMY2, ARHGEF18, ASAP2, ATP13A3, B4GALT5, BCL6, BHLHE40, CAMKK2, CDC42EP1, CDH1, CDH6, CHST15, CLUH, COX11, CRIM1, CRYL1, CTNND1, DBN1, DDX27, DOCK5, ETS2, EVC, EXT1, FLII, FLNA, FSTL3, GJA1, GPR161, HDGF, HK1, HSPG2, IL4R, IRS1, ITGA2, ITGA3, JAG1, JUP, KIF1C, KPNA5, LRRK1, MAP4K4, MCL1, MLXIP, MSN, MVP, MYH9, MYO1E, MYO6, MYO9B, MYOF, MYRF, NFKB1, NFKB2, NOTCH2, OSBPL3, OSMR, PACS1, PDE1C, PDLIM7, PFKFB3, PHLDA1, PIP4K2A, PLA1A, PMEPA1, POLG, PON3, PPFIBP1, PPP2R3A, PTPN12, PTPN14, PTPRG, RASAL2, RGS17, RHBDF2, SARAF, SERPINB9, SIRPA, SLC25A14, SLC37A4, SLC43A3, SMARCC1, SMTN, SOX4, SP140L, SPTBN1, ST3GAL1, SVIL, TGFB2, TGM2, TJP1, TJP2, TMEM242, TNFAIP3, TNIP1, TRAF1, TRIO, TSPAN14, TTLL4, VAMP4, VCL, WWC1, WWP1, ZNF671
Column: DataSheet5.csv--x

Paper: PMC11983445
